Gene lists read by software from the paper's tables and supplementary files (Rummagene). Names were converted to human gene symbols, whatever the organism studied; row order is not kept.

Genes (9): AURKA MYCN ITGA1 MYC CDC42 MYCL BAX AURKC GAPDH
Column: mmc7.xlsx-Sheet1-Primers

Paper: PMC11584764
